Paper: PMC11701144
Source: Rummagene, which extracts columns of genes from supplementary tables. Genes are given as human symbols even where the study used another organism, and not in the table's order.

Column: fcell-12-1448037.nxml-TABLE_5-Genes; fcell-12-1448037.nxml-TABLE_6-Genes
Genes (15): BRCA2, FAT1, ERCC1, GSTP1, CDA, TP53, TYMS, DPYD, CYP2D7, XRCC1, NQO1, PIK3CA, UGT1A1, ATM, MTHFR
